Paper: PMC3618021
Source: Rummagene, which extracts columns of genes from supplementary tables. Genes are given as human symbols even where the study used another organism, and not in the table's order.

Column: 1471-2105-14-61-S4.xlsx-Continental-10-Associated_gene
Caption: 29 disjoint decision trees, which each involved between 3 to 7 SNPs and between **4**  Additional file 4Appendix D. Summary statistics of SNPs used by ETHNOPRED method to tackle different continental and sub-continental population classification problems under accuracy satisfaction condition; in this excel file, you can find the relevant summary statistics on SNPs used by our method for each problem on a separate sheet  Click here for file
Genes (10): SLC45A2, NR3C2, SORD, TMEM87A, NCOR2, FNBP1L, GRHL3, EMX2, SEPHS2, MYH15

Column: 1471-2105-14-61-S5.xlsx-Continental-149-Associated_gene
Caption: (see Additional file 3: Appendices C, Additional file 4: Appendix D and Additional file **5**)  Additional file 5Appendix E. Summary statistics of SNPs used by ETHNOPRED method to tackle different continental and sub-continental population classification problems under robustness to missing values satisfaction condition; in this excel file, you can find the relevant summary statistics on SNPs used by our method for each problem on a separate sheet  Click here for file
Genes (127): THSD7B, SLC4A4, IRX3, TMEM168, RYR2, PAG1, CALN1, LARGE1, UTP20, EEF2KMT, CDK20, MYH15, JARID2, MREG, ZNF800, PABPC4L, NYAP2, PPP1R1A, SLC1A1, KTN1, NTM, AFAP1, SRGAP1, FYCO1, HERC1, BIK, DNAI7, LACC1, EIF4B, RHOU, CNTN5, CCDC14, LZTS1, UNC5D, CNTNAP5, MAN2A2, RANBP3L, KDSR, TMEM87A, TENM4, MBOAT2, NCOR2, JAZF1, GAN, MPHOSPH6, LINGO2, PDZRN3, SLC45A2, GLIS1, COL25A1, GRIK3, EXOC6B, SALL1, DACH1, PCDH20, SORD, DUSP4, SLC6A7, ELL, PGR, PEX14, TACR3, TP53BP2, ABHD17A, DHRS7C, MFSD12, GRHL3, FRMD4A, SEMA5A, HK2, SMIM20, ATP6V1F, PRKG1, SLC24A5, FOXP1, MITF, GRB2, MCTP2, USP12, RALGAPA2, NR3C2, AADAT, CTIF, MAGI2, RAB11FIP2, FN1, SQOR, RPL7A, DIPK2A, FNBP1L, LARS2, MYLK, CA10, TTC39B, EMX2, SLC12A2, ITPR3, CDKN3, TNFSF15, NDST4, KLHL32, TINAG, KDM4C, PPP1R12A, CTF1, EDAR, KCNV1, TOMM70, RGS6, MTX2, HAAO, SEPHS2, UBQLN1, CCDC33, MPP7, ZNF30, TP53BP1, NECTIN3, TCF15, RAD50, FHIT, TACR1, ARK2C, RAG2, SMC6, DNAH14, ANTXR2
